Paper: PMC7597396 (part 2 of 2)
Gene lists read by software from the paper's tables and supplementary files (Rummagene). Names were converted to human gene symbols, whatever the organism studied; row order is not kept.

Column: Table_2.XLSX-Table_S2-Unnamed_7
Genes (79): AGAP2, AK5, ANKRD34A, ARPP21, ATCAY, ATP2B2, BASP1, BCAN, BEND6, C14orf132, CACNG7, CAMK2A, CAMK2G, CAMK2N2, CCSAP, CLIP2, CLVS2, CMTM5, CPNE6, CYFIP2, ERMN, FABP7, FAM131B, FNDC9, FUT9, FXYD7, GAP43, GPM6B, GPR155, GRIA2, GRIA3, IDS, KCNJ10, KCTD4, KIAA0930, LASP1NB, LGI1, MAGEE1, MAP6D1, MAPRE2, MBP, MEGF10, NKAIN1, NKAIN3, NRSN1, OLIG2, OPALIN, OSBPL6, PAQR6, PMP2, POU3F3, PPP3R1, PRR7, PTPRN, RAB3A, RGS20, RTN2, SCG2, SFXN5, SGTB, SLC1A2, SLC8A3, SLC9A7, SLITRK1, SMIM29, SNCA, SNCB, SNN, STMN2, STMN4, SV2A, SYT1, TAGLN3, TMCC2, TMEM271, TUBB2B, VSTM2B, ZIC1, ZNF365

Column: Table_1.XLSX-Table_S1-Unnamed_1
Caption: negative expression correlation with ACE2 in pan-tissue, respectively (Pearson correlation coefficient |r| > 0.3) (**Supplementary Table 1**)  The list of genes showing a significant expression correlation with ACE2 in pan-tissue  Click here for additional data file
Genes (1697): ABCB11, ABCD1, ABHD1, ABHD15, ABLIM1, ABO, ACAA2, ACACB, ACADS, ACADVL, ACE, ACER2, ACO1, ACOX2, ACR, ACRBP, ACRV1, ACSBG2, ACSL5, ACSM3, ACSM4, ACSS2, ACTL10, ACTL7A, ACTL7B, ACTL8, ACTL9, ACTRT1, ACTRT2, ACTRT3, ADAD1, ADAD2, ADAM18, ADAM2, ADAM20, ADAM21, ADAM29, ADAM30, ADAM32, ADAM7, ADAMTS15, ADAMTS20, ADCY10, ADCY4, ADCY6, ADGB, ADGRD1, ADGRF1, ADGRF5, ADGRG2, ADGRL4, ADH1C, ADIG, ADIPOQ, AFAP1L1, AFDN, AFG1L, AGBL2, AGMO, AGPAT2, AIFM1, AIFM2, AKAP1, AKAP13, AKAP14, AKAP3, AKAP4, AKNAD1, AKR1C3, AKR1E2, ALDH1A2, ALKBH7, ALPI, AMELY, AMN, ANGPT4, ANHX, ANKEF1, ANKRD18A, ANKRD20A1, ANKRD31, ANKRD40CL, ANKRD53, ANKRD60, ANKRD61, ANKRD62, ANKRD7, ANO2, ANTXRL, ANXA13, AOC1, AOX1, APOA1, APOBEC1, APOBEC4, APOL5, AQP7, AREG, ARGFX, ARHGAP28, ARHGEF15, ARHGEF16, ARL13A, ARL4A, ARMS2, ARRDC5, ART5, ASB17, ASB9, ASPG, ASS1, ASZ1, ATF7IP2, ATP7B, ATP8B3, ATXN3L, AURKC, AVPR2, AXDND1, B4GALT1, BAIAP2L1, BANF2, BBS12, BCL2L11, BCL2L14, BCL6B, BEND2, BEND7, BHLHE23, BMP15, BNIP5, BOD1L2, BOLL, BPIFA2, BPIFA3, BPIFB3, BRDT, BTBD18, BTD, BTG4, BTNL3, BTNL8, BTNL9, C10orf120, C10orf53, C10orf62, C11orf42, C11orf65, C11orf86, C11orf91, C12orf42, C13orf42, C13orf46, C14orf180, C16orf78, C16orf82, C16orf90, C16orf95, C16orf96, C17orf78, C18orf63, C19orf18, C19orf67, C19orf84, C1GALT1C1L, C1QL4, C1orf105, C1orf141, C1orf146, C1orf167, C1orf185, C1orf56, C1orf94, C20orf141, C20orf144, C20orf173, C2orf78, C3orf22, C3orf85, C4orf17, C4orf51, C5orf47, C5orf52, C5orf58, C5orf63, C6, C6orf163, C7, C7orf33, C8orf74, C8orf88, C8orf89, C9orf153, C9orf43, C9orf57, CABS1, CACNA2D4, CAGE1, CALCOCO2, CALCRL, CALR3, CAPN11, CAPZA3, CARD10, CATSPER3, CATSPER4, CATSPERB, CATSPERD, CATSPERE, CATSPERG, CATSPERH, CATSPERT, CBLL2, CBX2, CBY2, CCDC110, CCDC116, CCDC121, CCDC141, CCDC150, CCDC158, CCDC166, CCDC169, CCDC172, CCDC178, CCDC179, CCDC182, CCDC185, CCDC187, CCDC192, CCDC196, CCDC197, CCDC200, CCDC27, CCDC33, CCDC38, CCDC42, CCDC54, CCDC60, CCDC62, CCDC63, CCDC68, CCDC7, CCDC70, CCDC73, CCDC83, CCDC87, CCER1, CCIN, CCL14, CCL15, CCL21, CCNB3, CCNYL1, CCSER1, CCT6B, CCT8L2, CD200R1L, CD209, CD300LG, CD34, CD36, CDC14A, CDC14C, CDC20B, CDC42EP5, CDH16, CDH5, CDHR2, CDKL4, CDRT15, CDRT15L2, CDX1, CDY2A, CEACAM20, CEP112, CEP295NL, CETN1, CFAP107, CFAP141, CFAP206, CFAP20DC, CFAP210, CFAP299, CFAP58, CFAP77, CFAP97D1, CFD, CFI, CGB1, CHCT1, CHRNB4, CIAPIN1, CIB1, CIB3, CIB4, CIDEC, CILP, CILP2, CIMAP1A, CIMAP1C, CIMAP1D, CIMIP1, CIMIP2A, CIMIP2C, CIMIP4, CIMIP6, CIMIP7, CLCA1, CLCNKB, CLDN34, CLDN7, CLEC14A, CLEC18C, CLIC5, CLMN, CLPB, CMTM8, CNBD1, CNBD2, CNGA2, CNGB3, CNTD1, COL15A1, COL25A1, COLEC11, COX10, COX4I2, COX6B2, COX7B2, COX8C, COXFA4L3, CPA5, CPAMD8, CPHXL, CPSF4L, CPT1B, CPT2, CPTP, CPVL, CPXCR1, CPXM1, CRAT, CRISP1, CRISP2, CRLS1, CRYBG3, CRYGC, CST8, CST9L, CSTL1, CT45A1, CT45A10, CT45A3, CT45A5, CT47B1, CT55, CT83, CTAGE1, CTAGE15, CTAGE4, CTAGE6, CTAGE9, CTCFL, CXorf58, CXorf66, CYB5D1, CYGB, CYLC1, CYLC2, CYP2F1, CYP4B1, CYYR1, DAZ2, DAZL, DBX1, DCAF12L1, DCAF4L1, DCAF4L2, DCAF8L1, DCAF8L2, DDI1, DDX20, DDX4, DDX43, DDX53, DECR1, DEFB119, DEFB121, DEFB123, DEFB124, DEFB125, DEUP1, DGAT1, DHRS11, DIPK2B, DKKL1, DMRT1, DMRT3, DMRTB1, DMRTC2, DNAAF3, DNAAF6, DNAAF8, DNAH14, DNAH3, DNAH8, DNAI4, DNAJB7, DNAJB8, DNAJC5B, DNAJC5G, DNASE1L3, DNHD1, DNPEP, DOCK6, DPEP1, DPEP2NB, DPEP3, DPPA2, DPPA3, DPPA4, DPPA5, DPT, DPY19L2, DRC10, DRC11L, DRICH1, DSG2, DUSP21, DUX4, DYDC1, DYNC2I2, DYRK3, EBF3, EBLN1, ECH1, ECHDC2, ECHDC3, ECSCR, EDDM3A, EFCAB13, EFCAB3, EFCAB5, EFCAB6, EFCAB8, EFCAB9, EFNB1, EGFL7, EGFLAM, EHD4, EHHADH, ELOA2, ELSPBP1, EMCN, ENG, ENPEP, ENTPD8, EPB41L4A, EPHB4, EPPIN, EPS8L3, EQTN, ERICH4, ERICH6, ERICH6B, ERVW-1, ESR2, ESX1, ETDA, ETDB, ETFDH, ETV2, EVX2, EXD1, EXOC3L1, EXOC3L2, EYS, F11R, F2RL3, F8, FABP12, FABP2, FABP4, FAM110D, FAM151A, FAM162B, FAM163A, FAM170A, FAM170B, FAM186A, FAM186B, FAM187B, FAM194C, FAM209A, FAM217A, FAM221B, FAM228A, FAM236A, FAM236B, FAM236C, FAM236D, FAM241A, FAM24A, FAM3B, FAM47A, FAM47B, FAM47C, FAM50B, FAM53A, FAM81B, FAM9A, FAM9B, FANCD2OS, FANK1, FATE1, FBLN2, FBXO24, FBXO39, FBXO47, FBXW10, FBXW10B, FCGBP, FCN3, FER1L5, FER1L6, FGD5, FGF10, FHAD1, FHL2, FIMP1, FITM2, FKBP6, FLACC1, FLT1, FLT4, FMC1, FMR1NB, FNBP1L, FNDC11, FNDC8, FOXH1, FOXN4, FOXR1, FOXR2, FREY1, FRG2C, FRMD1, FRMD3, FSCB, FSCN3, FSHR, FSIP2, FTHL17, FTMT, FUCA1, FZD4, FZD5, GAB3, GABRE, GABRR3, GAGE1, GAGE2B, GALNTL5, GAPDHS, GARIN1A, GARIN1B, GARIN2, GARIN3, GARIN4, GARIN5B, GARIN6, GATA4, GATA5, GATA6, GBA3, GBX1, GCM2, GCNT3, GDPD4, GEMIN4, GFPT1, GGN, GGTLC1, GGTLC2, GIP, GJA10, GJA3, GJA4, GJA5, GJA8, GJA9, GK2, GK3, GLB1L, GLIPR1L1, GLOD5, GLT6D1, GLUD2, GLYCTK, GMCL2, GML, GNAT1, GNAT3, GOLGA6A, GOLGA6B, GOLGA6C, GOLGA6D, GOLGA6L1, GOLGA6L10, GOLGA6L2, GOLGA6L22, GOLGA6L6, GOLGA6L7, GOLGA8F, GOLGA8G, GOLGA8H, GOLGA8J, GOLGA8K, GOLGA8M, GOLGA8Q, GOLGA8S, GOLGA8T, GOT1L1, GPA33, GPAT2, GPAT3, GPBAR1, GPR4, GPT, GPX3, GPX5, GPX6, GRB14, GREB1L, GRXCR1, GRXCR2, GSC2, GSG1, GSTA2, GSTK1, GSTT4, GTF2A1L, GTSF1, GTSF1L, GUCA2A, GUCY2D, H1-7, H1-8, H2AC1, H2AJ, H2AP, H2BC1, H2BW1, H2BW2, H3-4, H3-5, HACL2, HADH, HCAR1, HCN4, HDGFL1, HEATR9, HEG1, HES3, HEYL, HHIPL2, HHLA2, HIGD2B, HMGB4, HMGCS2, HMOX2, HNF4G, HOMEZ, HOOK2, HORMAD1, HORMAD2, HOXB8, HOXB9, HSD17B3, HSF2BP, HSF5, HSFX3, HSFX4, HSPA12B, HSPB9, HTRA3, HYAL2, ICA1, ID1, IDO2, IFI27, IFT122, IFT57, IFT70A, IGF1, IGLL1, IGSF23, IHO1, IL13, IL15RA, IL17F, IL21, IL31, IL5, IMPA1, INCA1, INHBB, INMT, INSL6, IPO11, IQCF1, IQCF2, IQCF3, IQCF5, IQCF6, IQCH, IQCK, IQCM, IQGAP2, IQUB, IRGC, ITGA6, IYD, IZUMO1, IZUMO2, IZUMO3, JHY, KCNK13, KCNQ1, KCNU1, KCNV2, KCTD19, KDM4D, KDM4E, KDR, KIAA1210, KIAA1217, KIF24, KIF26A, KIF27, KIF2B, KIF4B, KIF9, KLB, KLF11, KLF17, KLF18, KLHL10, KLHL31, KLK15, KRABD1, KRABD2, KRT18, KRT8, KRTAP20-4, L1TD1, LACTB2, LACTBL1, LALBA, LAMA2, LAMB1, LCA5L, LCN10, LCN6, LCT, LDHAL6A, LDHAL6B, LDHC, LEKR1, LELP1, LEMD1, LGALS3BP, LHX6, LILRB5, LIN28A, LIN28B, LIPE, LIPG, LIPJ, LIPT2, LITAFD, LMNTD1, LNX1, LOC101059915, LOC112267897, LOXHD1, LPIN3, LRGUK, LRIT1, LRR1, LRRC18, LRRC19, LRRC36, LRRC52, LRRC69, LRRC71, LRRC72, LRRC74A, LRRC9, LRRD1, LRRIQ3, LRRIQ4, LRTM3, LSR, LUZP4, LVRN, LYLDT1, LYPD4, LYVE1, LYZL1, LYZL2, LYZL4, LYZL6, M1AP, MAEL, MAGEA1, MAGEA10, MAGEA11, MAGEA12, MAGEA3, MAGEA4, MAGEA6, MAGEA8, MAGEA9B, MAGEB1, MAGEB10, MAGEB16, MAGEB18, MAGEB2, MAGEB3, MAGEB4, MAGEB5, MAGEB6, MAGEC1, MAGEC2, MAJIN, MALL, MALRD1, MAOA, MARVELD3, MATN2, MBD3L1, MBD3L2B, MBD3L3, MBNL3, MCRIP2, MECOM, MEI4, MEIKIN, MEIOB, MEIOC, MEIOSIN, MEOX1, MEP1A, MEP1B, MEST, MFSD6L, MGAT4D, MGST2, MIP, MISFA, MLEC, MLF1, MLPH, MLXIPL, MLYCD, MMEL1, MMP15, MMP20, MMRN1, MMRN2, MORC1, MOS, MOV10L1, MPC1L, MPST, MRC1, MRGPRG, MROH2A, MROH2B, MROH5, MROH9, MS4A10, MS4A13, MS4A14, MS4A18, MS4A5, MS4A6E, MTFR1, MTIF3, MTTP, MUC16, MUC17, MUC2, MUC20, MUC3A, MYCBPAP, MYCT1, MYL4, MYMX, MYO15B, MYO1A, MYO1H, MYO5C, MYO7A, MYO7B, MYZAP, NAA11, NACA2, NANOGNB, NANOS2, NBPF4, NBPF6, NDUFAF3, NECTIN2, NEURL1B, NFILZ, NHERF2, NHERF4, NKX1-1, NKX2-4, NKX2-8, NLRP11, NLRP14, NLRP4, NLRP7, NOAZFP, NOBOX, NOS3, NOSTRIN, NOTCH4, NOXRED1, NPAP1, NPIPB8, NPR1, NR1H3, NR5A2, NR6A1, NRARP, NSUN4, NT5C1B, NTMT2, NUDT8, NUP210L, NUP62CL, NUTM1, NUTM2F, NUTM2G, NXF2B, NXF3, NXPE1, NYX, OAZ3, ODF1, ODF4, ONECUT3, OOEP, OOSP2, OOSP4B, OPLAH, OPN5, OR10D3, OR10H1, OR10J1, OR11A1, OR13D1, OR13G1, OR14A16, OR14A2, OR14J1, OR14K1, OR1C1, OR1D2, OR2C3, OR2F1, OR2F2, OR2H1, OR2J2, OR2J3, OR2W1, OR3A1, OR3A2, OR4M1, OR4N2, OR4N4, OR52D1, OR56A1, OR5AC2, OR5V1, OR6B1, OR6C2, OR6F1, OR6M1, OR6T1, OR7D4, OR7E24, OR8A1, OR8B12, OR8D1, OR8G1, OR8G5, OR9Q2, ORMDL3, OSGIN1, OSR2, OTOA, OTOP2, OTUD6A, OVOL3, OXCT2, OXNAD1, OXSM, P2RX3, P3R3URF, PABPC3, PAGE1, PAGE2, PAGE2B, PAGE3, PAGE5, PALMD, PAPOLB, PAPSS2, PAQR9, PARD6B, PARM1, PASD1, PAX4, PAX8, PCK1, PCK2, PCSK4, PCSK5, PCYT2, PDCL2, PDHA2, PDXDC1, PEX11A, PEX11G, PFN3, PFN4, PGBDF, PGK2, PHACTR2, PHF7, PHOSPHO2, PHYKPL, PIH1D2, PIK3R3, PIWIL1, PIWIL3, PKD1L1, PKD1L2, PKD1L3, PKD2L2, PKDCC, PKDREJ, PKHD1L1, PKN3, PKP2, PLA2G12B, PLA2G2A, PLA2G5, PLAAT5, PLCZ1, PLEKHA7, PLEKHG1, PLEKHG6, PLEKHJ1, PLIN1, PLS1, PLSCR2, PLVAP, PMFBP1, PNMA6E, PNPLA2, PODN, POM121L12, POM121L2, POTEA, POTEB3, POTEC, POTED, POTEF, POTEG, POTEH, POTEI, POU2AF2, POU4F2, POU5F2, PP2D1, PPARG, PPIC, PPP1R13B, PPP1R14D, PPP1R16A, PPP1R1C, PPP1R2B, PPP1R2C, PPP1R36, PPP2R1B, PPP3R2, PPP4R3C, PRAME, PRAMEF1, PRAMEF11, PRAMEF14, PRAMEF2, PRAP1, PRDM14, PRDM7, PRDM9, PRELID2, PRKACG, PRM1, PRM2, PRM3, PRND, PROK1, PRPS1L1, PRR15, PRR15L, PRR20G, PRR22, PRR23A, PRR23B, PRR23C, PRR23E, PRR30, PRSS21, PRSS37, PRSS38, PRSS41, PRSS48, PRSS54, PRSS55, PRSS58, PRTG, PRXL2A, PSG3, PSG8, PSKH2, PSMA8, PSMB11, PSORS1C1, PTCHD3, PTPRB, PWWP3B, PXDNL, PYY, R3HDML, RAD21L1, RAD51AP2, RAD9B, RAG1, RAG2, RAI2, RAMP2, RAMP3, RARRES1, RASD1, RASIP1, RBM44, RBM46, RBM47, RBMXL2, RBMXL3, RBMY1A1, RBMY1E, RBMY1F, RBP7, RBPMS, RBPMS2, RDH10, RDH5, RDH8, RDM1, REC114, REDIC1, REG3G, REG4, RETSAT, REXO5, RFPL3, RFPL4A, RFPL4B, RGL3, RGPD1, RGPD3, RGPD4, RGS22, RGSL1, RHOXF2, RHOXF2B, RIBC1, RIBC2, RILP, RIMBP3, RIMBP3B, RIMBP3C, RIPOR3, RNASE1, RNASE11, RNASE12, RNF113B, RNF133, RNF148, RNF151, RNF17, RNF183, RNF212B, RNF32, RNFT1, RNLS, ROBO4, ROPN1, RPA4, RPGRIP1, RPH3AL, RPL10L, RPS4Y2, RREB1, RSPH10B, RSPH10B2, RSPH6A, RTL9, S1PR2, SACK1F, SAGE1, SALL4, SAMD13, SAXO1, SAYSD1, SBK2, SBK3, SCAND3, SCARA5, SCN10A, SCN4A, SCP2D1, SEL1L2, SELENOS, SELENOV, SELP, SEPTIN14, SERPINB6, SERPINF1, SERPINF2, SETD9, SFMBT1, SGK1, SH2D4B, SH2D6, SH2D7, SH3RF2, SHBG, SHCBP1L, SHE, SHMT1, SHOC1, SI, SIAE, SIGLEC1, SIGLECL1, SIRPD, SKOR2, SLC10A2, SLC12A7, SLC13A1, SLC14A2, SLC16A12, SLC22A16, SLC25A10, SLC25A2, SLC25A20, SLC25A21, SLC25A31, SLC25A35, SLC25A52, SLC2A14, SLC2A7, SLC35C1, SLC35G1, SLC35G3, SLC35G4, SLC35G6, SLC36A3, SLC38A7, SLC39A14, SLC39A4, SLC49A3, SLC51A, SLC51B, SLC52A3, SLC5A1, SLC5A2, SLC5A4, SLC67A1, SLC6A16, SLC6A19, SLC9B1, SLC9C1, SLC9C2, SLCO2A1, SLCO6A1, SLFNL1, SMAD6, SMC1B, SMCO4, SMCP, SMIM2, SMIM21, SMIM23, SMIM9, SMPD2, SOFU1, SOX17, SOX18, SOX30, SPA17, SPAAR, SPACA1, SPACA3, SPACA4, SPACA7, SPAG17, SPAG4, SPAM1, SPANXA2, SPANXB1, SPANXC, SPANXD, SPANXN1, SPANXN2, SPANXN3, SPANXN4, SPANXN5, SPATA12, SPATA16, SPATA17, SPATA19, SPATA21, SPATA22, SPATA24, SPATA25, SPATA3, SPATA31A1, SPATA31A3, SPATA31A5, SPATA31A6, SPATA31A7, SPATA31C1, SPATA31C2, SPATA31D1, SPATA31D3, SPATA31D4, SPATA31E1, SPATA31F1, SPATA31F3, SPATA31G1, SPATA31H1, SPATA32, SPATA33, SPATA4, SPATA45, SPATA46, SPATA6L, SPATA9, SPATC1, SPATS1, SPDYA, SPDYE1, SPDYE16, SPDYE4, SPDYE5, SPDYE6, SPEM1, SPEM2, SPEM3, SPESP1, SPINK2, SPMAP1, SPMAP2, SPMAP2L, SPMIP10, SPMIP11, SPMIP2, SPMIP3, SPMIP4, SPMIP5, SPMIP7, SPMIP8, SPMIP9, SPO11, SPPL2C, SPR, SPRY1, SPZ1, SRPX, SRRM5, SSMEM1, SSUH2, SSX1, SSX2, SSX2B, SSX3, SSX5, ST3GAL1, ST6GALNAC1, STAB1, STARD6, STEAP4, STK31, STMND1, STPG2, STPG3, SUCLG1, SULT6B1, SUN3, SUN5, SWT1, SYCE1L, SYCE3, SYCP1, SYCP2, SYCP3, SYNE2, SYNGR4, TAAR2, TAF1L, TAS2R1, TBATA, TBC1D21, TBC1D28, TBC1D3B, TBC1D3F, TBC1D3I, TBL2, TBPL2, TBX10, TBX22, TCF15, TCF24, TCL1B, TCN2, TCP10L, TCP11, TDRD1, TDRD10, TDRD12, TDRD15, TDRD5, TEAD2, TEKT3, TEKT4, TEKT5, TEKTL1, TENT5C, TENT5D, TERB1, TERB2, TERT, TESMIN, TEX101, TEX11, TEX12, TEX13A, TEX13B, TEX13C, TEX13D, TEX14, TEX19, TEX28, TEX30, TEX35, TEX36, TEX38, TEX44, TEX46, TEX47, TEX48, TEX50, TEX51, TEX52, TEX53, TEX55, TFDP3, TFF3, TGIF2LX, TGIF2LY, TGM7, TIE1, TIMD4, TIMP3, TINAGL1, TJP2, TJP3, TKTL1, TKTL2, TLE7, TLR3, TM4SF20, TMC5, TMCO2, TMCO5A, TMEM120A, TMEM139, TMEM202, TMEM210, TMEM217, TMEM220, TMEM225, TMEM225B, TMEM236, TMEM239, TMEM253, TMEM255B, TMEM270, TMEM37, TMEM53, TMEM72, TMEM88, TMEM89, TMEM95, TMIGD1, TMPRSS12, TMPRSS15, TNNI3, TNP1, TNP2, TOMM20L, TOPAZ1, TP53I13, TP53I3, TP53TG3, TPD52L3, TPO, TPPP2, TPRX1, TPTE, TPTE2, TRARG1, TREH, TRIM31, TRIM40, TRIM42, TRIM50, TRIM51, TRIM6, TRIM60, TRIM61, TRIML1, TRIML2, TRPC5OS, TRPM5, TSACC, TSBP1, TSGA10, TSGA10IP, TSGA13, TSKS, TSKU, TSPAN1, TSPAN12, TSPAN16, TSPAN6, TSPEAR, TSPY1, TSPY10, TSPY2, TSPY3, TSPY4, TSPY8, TSPYL6, TSSK1B, TSSK4, TSSK6, TTC12, TTC21A, TTC29, TTC34, TTC39A, TTLL10, TTLL13, TTLL2, TTLL6, TTLL8, TUBA3C, TUBA3D, TUBA3E, TUBAL3, TUBB8, TUBB8B, TULP2, TXNDC2, TXNDC8, TXNRD3, UAP1, UBE2L5, UBE2U, UBL4B, UBQLN3, UBQLNL, ULBP3, ULK4, UMODL1, URAD, USH2A, USHBP1, USP26, USP29, USP50, UTF1, UTS2B, UTS2R, VCX, VCX2, VCX3A, VCX3B, VCY, VCY1B, VN1R2, VN1R3, VN1R4, VRTN, VSIG10, VWA3B, VWF, WBP2NL, WDR62, WDR64, WDR87, WDR88, WDR93, WFDC11, WFDC6, WFDC8, WT1, XAGE3, XAGE5, XKR3, XKR9, XPR1, YBX2, ZAN, ZAR1L, ZBTB20, ZBTB42, ZC2HC1B, ZC2HC1C, ZC3H11B, ZC3H11D, ZCCHC13, ZDHHC23, ZFAND4, ZFP42, ZIM2, ZIM3, ZNF124, ZNF165, ZNF19, ZNF208, ZNF257, ZNF366, ZNF479, ZNF492, ZNF541, ZNF560, ZNF563, ZNF578, ZNF676, ZNF677, ZNF679, ZNF683, ZNF69, ZNF705A, ZNF705D, ZNF705G, ZNF716, ZNF723, ZNF728, ZNF729, ZNF730, ZNF735, ZNF85, ZNF99, ZNRF2, ZNRF4, ZP1, ZPBP, ZPBP2, ZSCAN2, ZSCAN5A, ZSCAN5B, ZSWIM2, ZYG11A

Column: Table_1.XLSX-Table_S1-Unnamed_7
Genes (69): AK5, ANKRD34A, ARPP21, ATCAY, ATP2B2, BASP1, BCAN, BEND6, C14orf132, CACNG7, CAMK2A, CAMK2G, CAMK2N2, CCSAP, CEND1, CYFIP2, ERMN, FABP7, FAM131B, FUT9, FXYD7, GAP43, GPR155, GRIA2, GRIA3, IDS, KCTD4, KIAA0513, KIAA0930, LASP1NB, LGI1, MAP6D1, MBP, MEGF10, MLC1, NKAIN1, NRSN1, OLIG1, OLIG2, OMG, PADI2, PAQR6, PLPPR2, POU3F3, PPP3R1, PRR7, PTPRN, PTPRZ1, RGS20, RTN2, SFXN5, SGTB, SLC1A4, SLC9A7, SMIM29, SNCB, SNN, STMN2, STMN4, SV2A, SYT1, TAGLN3, TMCC2, TMEM271, TNK2, TUBB2B, VSTM2B, ZIC1, ZNF365

Column: Table_6.XLSX-Table_S5-Table_S6_The_marker_genes_of_immune_cells
Caption: cells, and NK cells. The marker genes of these immune cells are presented in **Supplementary Table 6**  The marker genes of immune cells  Click here for additional data file
Genes (10): BACH2, BANK1, BLK, BTLA, CD79A, CD79B, FCRL1, FCRL3, HVCN1, RALGPS2
